Paper: PMC4879648
Gene lists read by software from the paper's tables and supplementary files (Rummagene). Names were converted to human gene symbols, whatever the organism studied; row order is not kept.

Column: mmc1.docx-1-miRNA
Caption: Supplementary Material
Genes (8): BIN1, CD2AP, CD33, CLU, CR1, MS4A4A, PICALM, SORL1
